Gene lists read by software from the paper's tables and supplementary files (Rummagene). Names were converted to human gene symbols, whatever the organism studied; row order is not kept.

Genes (13): ALOX15, ALOX5AP, CYP2C9, IKBKB, IL16, IL23R, MGST1, NCF4, ODC1, PAFAH1B2, PTGS1, PTGS2, UGT1A6
Column: pone.0192223.s012.docx-0-Gene_name; pone.0192223.s013.docx-0-Gene_name; pone.0192223.s015.docx-0-Gene_name; pone.0192223.s010.docx-0-Gene_name; pone.0192223.s009.docx-0-Unnamed_0; and 2 more
Caption: = 0.80, 95% CI = 0.69–0.93, P = 0.004, I2 = 0 (S8 and **S9**)  Meta-analysis of association between SNP variant allele and colon cancer risk.*P-value for association adjusted for age, sex and study site.+P-value for Cochran’s Q-test for heterogeneity.CI, Confidence Interval.(DOCX)  Click here for additional data file

Genes (10): ALOX15, CES2, CYP2C9, IL16, NCF4, ODC1, PAFAH1B2, PTGS1, PTGS2, UGT1A6
Column: pone.0192223.s005.docx-0-Gene_Name
Caption: 2015, a total of 42 SNPs from 15 candidate genes were selected for analysis (**S2 Table**)  List of SNPs from genes included in the study.(DOCX)  Click here for additional data file

Paper: PMC5806861
